Paper: PMC9252711
Source: Rummagene, which extracts columns of genes from supplementary tables. Genes are given as human symbols even where the study used another organism, and not in the table's order.

Column: MI2022-8245717.nxml--Cytokines
Caption: **Table 3**  Correlation between cytokines and ages of woodworkersIL-6IL-10IL-1βIFN-γIL-4IL-17AIL-2E-selectinIL-13GCSFIL-12p70CD40LEotaxin
Genes (10): CD40LG CSF3 IL10 IL13 IL17A IL1B IL2 IL4 IL6 SELE
